Gene lists read by software from the paper's tables and supplementary files (Rummagene). Names were converted to human gene symbols, whatever the organism studied; row order is not kept.

Genes (14): HBB, PRDX2, TF, DCD, FLG2, FGB, FGA, C3, HRNR, HBA1, APOA1, ITIH2, ALB, SLC4A1
Column: 1477-5956-12-6-S4.xlsx-70-100kDa-identified_in_experimental_group
Caption: match data for above identified albumin ligands were listed in Table S2 (Additional file **4**)  Additional file 4: Table S3Peptide match data for identified proteins in each molecular weight range  Click here for file

Genes (21): CFB, FGA, FLG2, SLC4A1, DSG1, AMBP, HBA1, DCD, PRDX2, FGG, ITIH2, ALB, HRNR, HBB, PLG, PRSS1, SPRR2D, FGB, DSP, SERPING1, APOA1
Column: 1477-5956-12-6-S4.xlsx-100-130kDa-identified_in_experimental_group

Genes (18): HBB, CP, FGG, ITIH4, ALB, SPRR2D, FLG2, C3, VTN, FGA, DCD, PLG, PIP, HRNR, HBA1, SLC4A1, FGB, CAT
Column: 1477-5956-12-6-S4.xlsx-130-180kDa-identified_in_experimental_group

Genes (28): C3, CRNN, SPRR2D, ALB, ANXA1, ACTB, HRNR, TGM3, ANXA2, HBA1, ITIH2, FGB, S100A8, FGA, DCD, AMBP, DEFA1, A2M, SPRR3, SLC4A1, FLG2, IGLL5, HBB, FGG, PLG, CFH, SPTA1, ZG16B
Column: 1477-5956-12-6-S4.xlsx-180-250kDa-identified_in_experimental_group

Genes (35): FLG2, SPRR2D, SERPINB3, S100A7, CFH, FGG, ITIH2, S100A8, HRNR, DEFA1, DCD, BPIFB1, SLC4A1, LGALS7, FGA, APOD, SPRR1B, ANK1, A2M, HBB, AMBP, PIP, SPRR2F, FN1, C3, ITIH1, SPTB, HBA1, FABP5, FGB, ALB, AZGP1, ACTB, S100A9, SPTA1
Column: 1477-5956-12-6-S4.xlsx-250-300kDa-identified_in_experimental_group

Genes (21): SPTA1, DSG1, PIP, FGA, APOB, EPB42, ANK1, HBB, DSP, HBA1, SPRR2D, SPTB, A2M, PRSS1, SLC4A1, ALB, HRNR, FLG2, FN1, DCD, FGB
Column: 1477-5956-12-6-S4.xlsx-300kDa-identified_in_experimental_group

Paper: PMC3922604
